Source: Rummagene, which extracts columns of genes from supplementary tables. Genes are given as human symbols even where the study used another organism, and not in the table's order.

Genes (341): DLEU7 FBLL1 SEC31B CYBA COL12A1 KLF6 TCF4 DLGAP1 HSPA2 WIPF1 DUSP4 SYNGAP1 ZNF429 LAMP1 MARVELD2 TRIP6 ZNF608 GPR37 NEURL2 GPC3 POLA1 CCKBR COXFA4L2 RCOR2 CADM2 RBFOX3 DYRK1B PLK2 CNTNAP3B RAB26 RRAS CBLN1 CAMK2N2 PLXNB1 SPHK1 ARSG POU3F3 PARD6A ASPRV1 ZSWIM4 NOTCH3 SNAI3 CNN2 NCAM1 RGMB STOX1 SIRT7 HSD11B1L RAB3C OBSCN STMND1 RILP IRS2 TP53INP1 CTXN1 SUSD4 MAF LIME1 UBE2QL1 FZD8 SYNGR3 ETV4 ESRRB RBP1 TRIM46 FASN ZNF219 KIAA0408 EPB41L4A GPM6A ANGPTL7 BEND6 PBLD PRR7 ESR2 KCNN2 PRKCH HES7 TM6SF2 RABEP2 PAX5 NOTUM NOTCH4 LACC1 SH2D3C CUEDC1 TRIM7 FOXC1 FBXL7 ERBB3 FOXA1 LTBP4 PCDH7 CSDC2 ASPHD1 BASP1 SYT6 EHBP1L1 C11orf96 HIC1 ABCA3 ETV5 C1orf53 HES4 EFEMP2 QPRT RASL10A PTN SLC9B1 CHSY3 C16orf86 FNDC1 STX11 GPX3 SLC75A1 CCDC78 YPEL3 IKBKE ZNF506 DHRS12 FILIP1L IZUMO4 KISS1R LDHD MID1IP1 NTNG1 HOXD4 BEX1 FOXD1 ARGLU1 FBXL8 ZNF462 ZFP36 RBP7 SLC7A7 ZNF83 LMO3 CCDC13 LRRTM4 ALOX12 FADS2 TYMP HOXA3 NPIPB11 ITGB4 GRIN1 ELMO1 MIXL1 EPC1 TJP3 ACTA2 KCNJ4 AGAP9 PCYT2 CCDC106 SEZ6L2 RPRM ESRRG KANK3 RND2 SYPL2 CACNB3 ANKRD10 CSPG5 SALL3 LRRC45 SPSB3 OXLD1 CDT1 TRPM4 QRICH2 DNAH17 AGAP2 CHD5 HOXD3 SPATA13 FGF11 ESX1 SPINK5 UPF3A RENBP ISM1 NFIC DMRTA1 PLEKHG2 GPER1 EGFL8 TSPAN7 DCHS1 SLC38A10 SLC67A1 PHF11 RHBDL1 FAM53A UNC13A P2RX2 OSBPL7 MFAP2 BARHL2 FRY MYRIP FUT9 AMDHD2 CRMP1 RAC3 CILP2 NOL3 DACH2 ZBTB42 EPS8L1 LRTM3 DNLZ ZNF726 ZIC2 CNIH2 CUBN IGSF1 STAT6 CCDC180 EDA2R SIPA1 NR2E1 SLC16A7 SLC38A12 RHOF ZNF813 TTC6 SHISA7 ARHGEF19 NRK HOXD9 EPSTI1 PFKP GTF2IRD2 GPR137C PRDM13 FST CELF3 MEX3A PPFIA4 EML6 CCND1 BAIAP3 N4BP3 HCAR1 VGF USP44 ZNF114 KIF17 KCTD8 ZNF682 HOXD10 UCN GPR176 MYO15B ARID5B KCNH3 TPGS1 CDC42BPG RTBDN IGFLR1 THEM6 HOXA6 CNKSR2 SKIDA1 ASPSCR1 KRABD2 HAGHL ZNF525 RMDN2 ZNF76 MGST1 DCUN1D2 FBN1 TEN1 HTR7 UTS2R APC2 MAST1 MAP3K6 PLD5 TERT ZMAT1 GABRQ N4BP2L1 ZNF414 DBNDD2 CPNE7 ATG9B EEF1A2 CEMP1 IFI35 DDAH2 PCDHA10 SFRP1 ZNF503 SYT17 DTX3 CHRM3 SLC4A11 GTF2IRD2B EML3 COG1 CDH24 FGD5 MMP23B GREB1 KCNK2 ABHD8 HSPB1 SLC43A1 PPP1R13L MAOA SV2C SYNPO2L DGKH MIER2 MSS51 SIDT1 C10orf95 ATP6V1G2 LZTS2 PTMS APOE KCNS3 MAP3K8 VEGFB CNRIP1 CHRDL1 UAP1L1 ORAI3 PHLDA2 CDH4 KCNIP2 NMI MRC2 MIDN FBXL16 CELF2 LATS2 AR
Column: NIHMS2124006-supplement-Supplemental_tables.xlsx-Supplemental_Table_S4-Supplemental_Table_S4_Genes_commonly_upregulated_in_both_clones_of_ZFX-depleted_HEK293T_cells_in_Ni_et_al_2020

Genes (721): CEP192 SYTL2 MID2 RPS6KA3 GDAP1 MAML2 SLC4A3 PLEKHA4 ZNF45 LRRC37A2 EPCAM HTRA1 NGEF ARRDC4 CTSL HOPX ARHGEF37 GNG11 PARD3B F2R GSTM2 EML1 THBS4 NKD1 CGNL1 CD83 SYNE1 CNTNAP2 DIS3L GEMIN8 ZNF583 ZNF329 DDX60 PGM5 KLHL27 TNFAIP2 ZNF385B NAV2 HERC3 CDH1 ZNF71 RNASET2 PLA2G7 CREG2 ARHGEF6 HOGA1 PADI2 RASSF2 SOCS6 MPPED2 CHST8 PRKX KIFC3 SLCO5A1 OAS3 TMEM221 ATL1 B3GNT5 FBXO3 CAPN2 FAM110B ZNF630 KRT8 KLF2 ZNF134 GPRC5C DPYSL4 ALS2CL FBXO44 GPR85 LRRK2 ELMOD1 LZTS1 ARNT2 NOS2 TCTN1 NDRG2 VAV3 AMN1 ZNF416 ZNF234 TCEANC ATP2B3 TIMM22 SYT13 SPAG1 PMP22 ZDHHC1 ZNF304 CAPG ZNF530 IL6R KCNB1 EPB41L4B NEK11 B4GALNT4 MGLL NEXN ACSS1 GPM6B VGLL2 SLC6A17 PDHA1 GAL SMOX PRSS35 PNPLA4 CROT PLS3 CCDC74B TMEFF2 RBBP7 CPD PCBP3 ZNF543 BHLHE22 EHD3 REPS2 FBXO36 CDS1 APOBEC3C SLC37A1 FBLIM1 APOBEC3F TTC12 ZNF502 PRUNE2 TTC39A ZFP28 OTX2 TPK1 SPRYD3 PDE1B CELF4 CSF1 ALDH5A1 SMARCD3 HDAC9 ZC3HAV1L SYT9 ACER3 TFCP2L1 PAG1 F11R RUNX1T1 MAP6 FRRS1L MAP3K15 IGSF11 LAMP3 ZNF552 RASAL1 ZNF518B NTN4 DIXDC1 COL14A1 ANKEF1 SORBS2 TMEM98 SETMAR LHX1 IDS PDHA2 SCML1 IFIT1 VSTM4 HDAC11 ARL17B KLHL14 CAV1 SLC35B4 ARL2BP GDF7 TC2N MAP9 ICA1L DPY19L2 CA2 MSL3 COBLL1 ADAMTS15 IFITM1 XYLT1 MFSD2A ATP8A2 IFIT5 SPON1 LRRC37A STK33 SLIT3 FRMPD1 IRX6 IFFO2 DENND1B RNASE4 SNPH ACOT9 AMOT FBXO41 CLU ZNF331 MOSPD2 ZNF284 MYH3 RBM11 PLAUR RAB9A TMSB4X ZNF606 SACK1B FAM171B ZNF470 CYLD IL10RA KLHL3 SERPINF1 ITIH5 KCNG1 TNFAIP3 ABR SLC22A15 PHKA2 LPIN1 EYA2 LPGAT1 SHROOM2 EFEMP1 SCN3B TNC EYA1 SMKR1 BCL3 FGD1 LINGO1 SULT1A1 LONRF3 OLIG1 LRFN5 RPL22L1 XK TPPP3 GTF2H5 STAT4 ME2 MDGA1 SLC25A48 C1R SAT1 FBXO32 ARHGAP31 SLC6A11 MBP ZNF615 PRPS2 CHODL COL3A1 IL18R1 ELFN2 COL6A1 OGFRL1 PPARG ZNF264 SNX19 COMP IFNLR1 ADM2 CLIP4 CDH3 GLOD4 FBLN5 PRRX1 RGPD1 MRS2 ALOXE3 GYG2 MYOM2 MATN3 CRABP2 ZNF532 SH3KBP1 BCAS4 CBLN3 CD302 SAMD9 ZNF404 ZIK1 GNAZ FHAD1 SPA17 ZNF226 HAS2 HSPG2 ZDHHC11B PTPRJ HPGD CDC27 CRTC3 DCDC2 DTX3L EIF1AX ANKRD34B LRRC17 LCA5L HMCN1 ZNF256 LONRF2 ANO4 MYOF ULK2 SHANK2 OXGR1 STK38L PIR SH2D2A KCNIP3 ADAP2 ABCC11 RPA1 STRADB RNF43 ACSL1 LGALSL FANCB IDH3A FERMT1 SLC9A2 STXBP6 MAGEA2 PLP2 RIN3 ASAP2 KRT222 CD40 NDFIP1 RRAGB PPP2R3A ACE RAPGEF1 OSTN ANG DNM3 GNG2 SLC8A1 NHLH2 PAX2 KCNMA1 KRT10 NHS GK RIPPLY3 OSCP1 CACNA2D2 TNS3 TTC21B TSHZ2 ARL17A MESP1 INHBB ITPKB MYH14 SCOC MEGF10 SEMA6D POU3F1 SCARA3 CPM COL13A1 FLT1 ZFP30 PRDX4 MMP2 COL26A1 HMGCLL1 CPQ RASSF5 ELOVL7 MPZL3 SULF1 ZCCHC12 HCCS ANXA1 SNAI2 AKAP7 ZBED1 ERAP2 DOCK7 ACADSB SLC2A10 ZC3H12C CTPS2 SYK ABLIM2 BNC1 AHRR DMTN ZNF211 EVA1A DYSF LETM2 NCALD NIPAL1 MYO5B CEP112 AQP4 WIPF3 ZNF547 PIK3AP1 S1PR3 GCNT2 SMS CD109 TRAF3IP3 PARP16 TMSB15B TAL1 LRRN2 SLC16A9 CALCB HSPA12A DCLK1 SERINC5 RFPL2 RNF144A SYN2 RGS3 SGPP2 APCDD1 CLVS2 CNTRL TRIM5 ZNF283 GSC SYTL5 MGAT3 F2RL1 CD99 TMOD2 NSMAF SLC12A7 CDKL5 LAMA2 NLRC5 CRYGD KIAA1217 DCDC1 COL4A4 AFAP1L2 MCOLN2 BEGAIN G0S2 SP6 MASP2 WNT3 CDKL2 LYPD6B RAI2 LARP6 DTD2 ZNF772 ZNF586 KLHL15 SCML2 MSN MPPED1 FURIN DAB1 STMN2 SORCS1 PPP4R4 DNPEP MYO18A ALCAM LRP11 MAP7 SH3BGR ADAM19 ZNF471 TRIM38 EIF2AK4 ANKRD29 IFT74 PAQR5 SCN4A ZNF112 KIAA1549L ENPP2 THEM4 OFD1 SLC13A4 NUDT19 TRIM14 RAB28 CPPED1 PCDHGC3 ADCK2 TGFBR2 DUSP2 APOO ZNF32 GPR156 GPC5 PTGES MAGEA6 TACC2 SRC TWSG1 PSEN2 MAP2K4 ATP9A ACSL6 GALNT1 CPNE3 EPB41L1 ZFX SPARC CHST9 KCNQ1 CD82 GSTP1 EHHADH ME1 KIF6 FIBIN ZNF319 GLB1L3 SCN4B SESTD1 PIGA CYP2S1 NEFL CTSF ZNF227 MFAP3L SLC41A2 ALX4 BBS2 NEFM MAGEA3 FAM13C SLC19A3 SLC35E4 BOC SLC22A31 RASD2 BCHE ARHGEF10L SCN2A PHEX PPFIBP2 FOXF1 HTRA3 ATP6V1B1 PRIMA1 SARM1 TENM1 SLC47A1 SPATA20 FUCA1 CASP10 SOX18 ZNF550 CCDC110 IFIH1 GALNT3 RDH14 ZNF180 DMRT3 GABBR2 KIF21B FOXI3 NCAM2 MGARP UNCX TRIM68 VAMP8 CHST3 RLN2 SAMD5 PARP9 CCNE1 SHISA3 KIAA1549 ZNF805 FSTL4 WNT3A TCP11L2 CCDC144A CEACAM19 BMP6 FAXC TNS1 LAYN GAL3ST1 ZNF773 RBMS3 RASGEF1A ACSS2 NSRP1 ROR1 SAT2 LRRC8E CALCRL FLNC GLIPR2 RDM1 PDK4 LMCD1 MYO1D IL1R1 PCDH20 CALD1 AMER1 C17orf75 ITGA9 MARVELD3 SLC22A4 TVP23B FGD3 FAM47E SLC30A10 PITPNM3 MYOT ZNF225 COL4A2 NPL ZNF549 MAFB AS3MT FPGT H6PD ITIH4 MTMR7 PELI3 SLC16A14 MMP16 GSTA4 CYFIP2 LGALS3BP BCL6B KIAA0040 GFPT2 UBE2J1 IRF8 COL19A1 CYB561 MBTPS2 FZD10 COLGALT2 NPY5R ANTXR2 MOCOS NT5C3B KCNJ12 VAX1 NMU LPCAT2 ZNF222 SLC22A5 SLC24A4 ZNF749 ZRSR2 LPL DYNC2LI1 LPAR1 MGAT5B MAGEE1 TMEM17 ADCYAP1R1 CLIP2 FAIM PLEKHA6 SNCB RFK SEMA4F DACT3 TAP1 PREX2 SPEF2 BARX2 ACVR1C SRPRB SLC5A5 TGM2 HSPA1B TLR5 B9D1 CERKL YY2 CD9 FAM174B TXNRD3 RAP1GAP2 COL25A1 ZNF546 HERC6 PPP2R2C ALDH1A3 TGFB3 CAV2 RAB36 SNTB1 ARAP3 PRDM8 S100A10 RXRA KIF27 ZNF25 EVC GFPT1 ADRB2 RPH3AL LYRM9 TSPAN2 GAS7 MVB12B C1orf74 COL5A2 L3MBTL4 PDPN ALPL DDIT4L
Column: NIHMS2124006-supplement-Supplemental_tables.xlsx-Supplemental_Table_S5-Supplemental_Table_S5_Genes_commonly_downregulated_in_both_clones_of_ZFX-depleted_HEK293T_cells_in_Ni_et_al_2020

Paper: PMC12640707
